Paper: PMC12505559 (part 2 of 7)
Gene lists read by software from the paper's tables and supplementary files (Rummagene). Names were converted to human gene symbols, whatever the organism studied; row order is not kept.

Column: 13287_2025_4696_MOESM2_ESM.xls-Fig1_TFORA-DPG04_Excessive_Upregulation
Genes (119): LTB, PIGZ, RARRES1, RNASE1, GSTM3, ANXA13, MTTP, CCL4L2, CAPN12, SLC46A1, FMO1, S100A14, PLA2G4F, HKDC1, LGALS2, TIFA, UNC93A, PLB1, MUC20, TFF3, FADS6, SLC26A3, SLC16A4, TFF2, VIL1, CACNA1D, LCP1, TSPAN8, IL2RG, PAG1, UBD, APOA4, FLRT3, MAF, PRR15L, BTNL8, PGC, FCRLB, SLC7A9, GNRH2, SLC51B, PVR, DGAT1, ERLN, BIRC3, PRSS3, FAM151A, ITPKA, GPR35, SCGN, CIDEC, IL22RA1, ACE2, GGT1, LGSN, LPGAT1, FOSL2, LAMB3, CYP1A1, NOSTRIN, LRRC66, TREH, FILIP1L, CCRL2, AQP8, LRRC19, SLC5A1, HCAR3, CD300LF, MSR1, RAMP1, ANXA4, EPS8L3, CTSB, LCT, CCL20, NDRG1, SLC15A1, IHH, TTC22, UGT2B11, ALDH3B1, TM4SF1, ERP27, RASSF6, CTSE, ADTRP, MUC13, TSPAN1, PRDM1, DPP4, ENPP7, TFEC, XPNPEP2, ADGRG7, ADGRD1, CEACAM20, MXD1, SOWAHA, ZG16, CUBN, B4GALT1, SLC3A1, AMN, MYL4, CPE, DNAH12, CXCL16, MYO7B, BTNL3, CSF3R, P2RY2, PECAM1, TREM1, SOAT2, CDKN2B, CD3D, CLDN2, HSD3B2

Column: 13287_2025_4696_MOESM2_ESM.xls-Fig1_TFORA-Unnamed_53
Genes (44): KLF9, GATA4, TBX10, NR1H4, MYC, HNF4G, TCF23, RUNX1, NR5A2, KLF4, RFX6, HNF1B, EHF, MAF, HNF1A, CREB3L3, GATA6, LGR4, WT1, ELF3, GATA5, NR3C2, MYB, NR1I2, PRDM1, BMP2, ATOH1, PPARA, KLF5, HNF4A, MIER3, HOPX, ISX, VDR, FOXA3, CDX1, PDX1, MST1R, TF, OTOP3, ZXDC, CDX2, PLAGL2, SPIC

Column: 13287_2025_4696_MOESM2_ESM.xls-Fig1_TFORA-DPG05_Adverse_Upregulation
Genes (697): ASAH2, NEU1, ANXA2, PSG1, DUOX2, RALB, SPINT1, SLC36A1, ZP2, LPAR1, PCSK5, MAGED4B, REG3G, SDR16C5, WEE2, BTN1A1, DLK2, PRSS2, ASAP2, LYPD6B, SLC22A6, PDE3A, NELL1, ENPP5, GCOM1, SLC10A2, HAVCR1, MALL, CDH26, SPAM1, MECOM, MEF2C, ERICH4, ANKS1A, RAB11FIP1, LTK, SLC35F3, ZNF703, NPPB, GSN, AGR2, FADS2, KRT20, IGSF1, HMGCLL1, S100G, LIMA1, EME2, SLC17A8, NOX1, HHLA2, ADGRF4, HOXC4, CCNG2, DUOXA1, GPRC5A, DOK4, TMEM163, GNS, SPRR3, CLIC1, EPHB3, SERPINB2, CA12, ADAMTS9, TRNP1, PRR15, CST4, PTGS2, ADAMTS6, DNASE1, GDF9, MUC3A, TMEM92, PRKG2, ABCG2, ADAM9, TMIGD1, TMEM51, SH3BGRL3, JAG1, GATA3, NOSTRIN, BRINP2, STX7, SCARA5, KIF26B, DUOXA2, SLC2A5, CORO2A, PRDM16, S100A6, RBBP8NL, HSPB8, CRYBG2, TNMD, SLC44A3, DHRS11, UPK1B, RHOC, REM2, CFTR, PTPRE, ARL14, KDELR3, RHPN2, GAD1, BCAS1, PDE9A, ARHGAP27, CLDN18, FXYD2, EBI3, KAZALD1, TMEM255A, ABI3BP, CDC42EP5, TMEM164, GCNT3, PNLIPRP2, ENKUR, ODAM, ELOVL1, SFRP4, RHCG, LAMC2, WNT11, MMP7, ADAM28, P2RX4, LAMA3, SOX17, SCEL, TUBAL3, LTB, TMPRSS2, NQO1, ST14, LRRN2, RASGRF1, BMP8A, TNFRSF9, FOXE1, SI, SFXN3, KHNYN, TAC3, PPP1R13L, KRT6A, FSCN2, TMCC3, CASP5, PRTG, THBD, CA3, PSPH, OCLN, ITGB6, AQP10, P2RY6, DPEP1, STX3, LIPH, MTMR11, CPXM2, KAZN, ZG16B, VDR, PLCE1, CD44, SLC16A3, SLIT3, TNNI2, S100A11, TRIM29, PITX3, APOD, GPR87, PRR13, DNAH7, WIPF1, IFITM10, PAMR1, TCN2, ADRA1D, GPC3, TMEM200A, GUCY1A2, DRC1, OLR1, MMP1, PLOD2, CEACAM6, AREG, HES4, FSTL3, LYPD1, TNFSF15, RNF215, VIPR1, SLC44A4, RFX6, LGALS3, DKK4, CDX2, RIPK3, FBLN5, IQSEC3, ZBTB22, NTSR1, SLC7A6, CYP24A1, CHRNA2, MUC17, ID4, SPAG4, CCSER1, ZNF117, PAQR7, SH3YL1, ERBB4, SLC34A3, NRCAM, ATP13A4, SRPK3, CD63, SNX30, SLCO2A1, CDC42EP2, EGFLAM, DSC2, PRSS22, GRAMD2A, NPTXR, VILL, SEMA3G, PRR5L, GPAT3, CLIC5, ERVV-1, NPC1, SEMA3B, PLA2R1, CELA2A, CDH9, ALK, PTP4A3, MS4A10, SDK2, SLCO6A1, CD109, PLEKHS1, ZNF518B, FAM3D, F3, USH1G, EFNB2, DSCAML1, PMP22, RAB9B, CACNA1C, BICC1, WNT5A, CDH17, CYP2W1, OVOL1, PRSS23, STMND1, RGL1, ANXA3, EYA4, PPP1R14D, CYP26B1, GPR160, PLEKHH1, GNA11, PAQR6, ATP9A, MYO1A, PLXNA3, DUSP5, SUSD1, GABRA2, ATP6AP1, JOSD1, DKK1, HEPH, TRAM2, DDN, KEL, PGF, SULT1C2, FIGNL2, RNF183, ERVV-2, TMEM144, NPNT, CYP26A1, AMIGO2, MFNG, TGFB2, COL4A3, SLC6A19, CNNM4, P4HA2, FXYD3, CLIC6, ATP1A1, CNNM1, ARHGAP45, COL4A4, GLS, USH1C, SACK1B, HOXC6, ABCA12, LOX, MISP, ABO, CTSA, EPCAM, IL37, EFEMP2, GCNT1, MALRD1, RHOBTB2, RASA4B, RARB, EGF, MMP12, TBC1D2, EDN3, CSGALNACT1, APLP2, PCP4L1, CERKL, DUSP8, SLN, IFI27L2, SLCO4C1, MXRA5, SDCBP2, ZNF280A, TRPV6, KANK4, ZBTB4, DRD2, TMC7, ERV3-1, SCX, ARHGAP6, TMEM63C, QSOX1, TMEM253, KIAA0319, COL14A1, GXYLT2, DAB1, CKB, FADS1, ITGA2, ELOVL7, SLC43A2, TM4SF20, BDKRB2, OLFM4, CYP1B1, RELL1, GALNT6, SLC17A5, RASA4, TRIM31, ADGRF1, MSX1, INPP4B, PHEX, OAT, TACSTD2, LAMB1, HOXA3, PAM, CCR6, GUCY2C, UGCG, TBX4, DIO3, PDX1, SFI1, F2R, ANKRD1, TNFSF4, HOXA4, REG1A, TMC4, ITGB8, MYH4, WNK4, TTN, TDP2, ITGB4, LEF1, PITX2, NPC2, TRIM63, TNFRSF11B, URAD, SLC22A4, AFP, GP2, RFLNA, ATP6V0D2, GRK5, GOLGA7B, NAALAD2, FREM1, GAL3ST1, COL17A1, WNT9B, CDH6, CNTN4, BCORL1, CAPN14, TRIM67, GABRA4, SLC35G1, TMPRSS4, FAM3B, GUCA2A, GPA33, S100A10, GATA5, TNFRSF19, CEACAM5, TREML1, CBLN2, LINGO2, LAMC1, DCDC2, OSBP2, DLX4, SEMA6D, KLF5, PLBD2, OLFM3, PLAC8, ATP6V1B2, HCAR2, FAM3C, EPHA3, PCSK1N, HOXA1, MKRN2OS, ACOT11, CHI3L2, MYO1D, BCL2L15, ANGPT1, OSR2, TMEM236, CCDC183, CLDN4, BMP2, WNT7A, MSX2, MYO3B, SEMA3C, NTRK2, FRZB, OPALIN, SPINT2, GALNT5, CSRP3, ACSL4, PTPRR, DUSP9, RHOF, GRAMD1B, NPL, ABHD11, MYBPHL, SH3TC2, ARHGAP18, LRTM2, KRT19, EBF2, PI3, MANBA, SLC44A5, ADAMTSL1, MELTF, PHF24, AGR3, UGT8, APOBEC1, RGS20, RBP2, CYS1, PTN, PNP, REEP1, APOBEC2, HLA-DQB1, CALML4, FGF1, CLEC18C, MGAT4A, FGFBP1, B4GALNT2, RAB25, POF1B, AK8, GJB4, RAB3D, EFNB1, UACA, KY, MYO18B, WNT10B, ALPI, INMT, TCN1, LRP10, RAB11FIP5, BST1, CAPN13, SEZ6L2, LUM, IL18, UNC13C, HS6ST2, TTC39A, ASIC2, CDS1, ALOXE3, PLTP, PSG9, SLC25A24, KLHL13, NDNF, HSPA12A, ITGA3, SPRR2A, MEP1A, GLA, TMEM229A, WNT4, SUSD2, GSDME, TAPBP, XKRX, PRSS8, ACE, PLAUR, AVP, PCDH7, TIMP3, MYOF, ATP2B1, TMEM41A, ROS1, CLDN7, TSPAN3, MNMIP1, CYBA, MAP7D2, SLC7A4, EPB41L3, MS4A18, FOLR1, NCEH1, SLC5A12, GABRB1, JPH2, OSR1, FAM219A, ROBO2, CDKN1C, SLC39A2, CLDN19, DLL4, FMOD, B3GNT8, KCNJ16, DNAJC6, SULT1A4, PPP1R3D, ELF4, FANK1, SGPP2, LRRC1, PARM1, TM4SF18, LGI3, CDH1, GDPD3, EPHX4, CHRNA1, ERO1A, CPA2, DISP2, MAFF, IGFBP6, AMBN, BCL2L14, LRP2, DUOX1, SLC6A4, MUC1, SLC9A2, ABR, PTTG1IP, SLC37A1, CDCP1, GIPR, CCDC120, TNIP3, PRSS1, MYRFL, S100A3, ALX1, FUT2, SYT8, PGLYRP3, FRMD3, DAB2, PSG4, GDF10, ATP10B, TINAG, COL5A2, AMHR2, HLA-E, RSPH1, SLC7A7, SOD3, GRIN2C, TMEM106A, ISX, ST6GALNAC1, SPOCK3, SPRR1B, GOLM1, CST5, ZNF160, KRT15, RBM20, INAVA, GPR101, MYZAP, PHGR1, TMEM217, FABP2, PLEKHG6, SLC5A11, GALC, DMBT1, KCNJ13, F2RL1, CXCL17, CA8, SLC26A9, LRRN4, SLC6A20, EHD1, CCDC85A, SLC26A2, CYP4B1, ASRGL1, EPHA10, PITX1, PSAPL1, EMP1, MMP28, COL2A1, FABP6, APC2, ABCA7, KCNK10, RRAD, LIPA, BMP8B, ESRRG, DQX1, SLC8A1, PGLYRP4, MRPS26, POU4F1, B3GNT5, MXRA7, GPR37L1, TSPAN15, TFF1, SMIM22, MNX1, ENDOD1, LMTK1, TLDC2

Column: 13287_2025_4696_MOESM2_ESM.xls-Fig1_TFORA-Unnamed_66
Genes (419): DMRT1, TBX4, TOX, NCOA3, THRB, NR3C2, WNT8B, RHOXF1, SOX6, NR0B1, TFAP2B, OTOP3, HOXC8, PCSK6, NEUROG3, ZNF552, RAX, FOXL1, FOXA3, ETV2, HOXB5, SMARCA1, HOXD4, TSHZ2, HOXB1, EPAS1, HNF1A, MESP2, HOXC6, DZIP1, ISL1, HOXA10, SP5, MSGN1, MAF, HEYL, FEZF1, IRX4, FOXB1, JDP2, NR2C2, HOXA3, FOXA2, DBX1, PLXNB3, TBX3, HOXA11, MESP1, ETV3L, ONECUT1, HOXB8, PRDM6, ESX1, ATF6, HOXD10, PAX3, MIXL1, VDR, GBX2, GLI3, TF, BNC1, LHX4, PRDM13, ASCL4, NR2E1, LMX1B, SMAD6, NR2F2, FOXS1, ESRRB, REST, ZNF703, CDX1, RBPJL, FOXQ1, PPARG, SALL4, HES5, HOXB4, PKNOX2, HOXD13, RUNX1, HIF1A, OTP, TLX1, ALX1, ID1, SIX6, STAT3, DSP, GCM1, FOXN1, ISL2, LHX2, SOX14, GBX1, PHOX2B, TRPS1, HOXD9, POU4F2, ARX, EBF3, SP8, HEY2, SOX11, VAX1, CREB3L1, PRRX2, MEIS2, HOXA7, FOXI2, MYC, ZNF468, FAM171B, FOXN4, LMX1A, HOXC13, CPXCR1, IRF9, OVOL2, PAX8, ARID3A, LBX2, ARID3B, MKX, SOX17, ZFP57, SIX3, DACH2, MECOM, SPDEF, SHOX2, ETV5, IRX6, TCF4, TAL2, TBX1, ZNF804A, GATA5, FOXF2, LHX6, POU3F2, HOXB2, HOXD12, HOXC5, HOXA6, KDM2B, PPP1R13L, DLX5, PLXND1, BMAL2, KLF9, PHOX2A, HOXD1, PKHD1, FBN1, TCF24, CREB3L4, FOXC2, DMRTB1, ZIC1, BARX1, PPARA, DACH1, PRB4, GLI1, ZNF488, GSC, RFX6, MET, TFAP2A, RARG, SIX1, SMAD9, NR5A2, KLF14, HES2, VAX2, MYB, NR1I2, CDX2, PLAGL1, SLC22A4, ZNF334, PTF1A, ZEB1, EMX2, TBX10, ZSCAN4, HNF4A, HMX3, FOXG1, NR1H4, ZFP42, SOX15, TWIST1, EN1, EVX1, FOXE1, OLIG3, HOXB7, DLX2, HOXC12, HOXC11, IRF6, HOXD11, RUNX2, MNX1, SIM2, SOHLH2, SIM1, ZBED2, ZNF474, DZIP1L, PKHD1L1, AR, HOXA4, LGR4, MEOX1, FOXB2, TBX2, IRX3, GATA4, FOXI1, ATOH8, EVX2, KLF4, LHX9, ZBTB7C, FOXE3, OSR1, HOXB9, SOX9, ATOH1, GATA6, HOXA9, ZNF648, TBX15, IRX2, NFYC, FLI1, FOXD2, DLX4, PAX6, GLIS1, PROX1, ALX3, PITX3, FOXL2, HOXD8, BACH2, ASCL2, HOXC4, TP63, PLEK2, GRHL3, IRX1, SIX2, ZNF395, AHR, IRX5, GRHL2, FOSL1, TBXT, FOSL2, GATA3, TFAP2D, CBX2, ZNF217, TBX20, TBX5, BARHL2, HMX2, HIC1, WT1, FOXF1, ELF3, NOBOX, RGS11, LHX8, PAX9, ZFHX4, MEIS1, XBP1, PAX2, SOX7, SP6, FOXA1, POU2F3, BMP2, NFKB1, MEOX2, EBF1, ELF5, FOXP2, HMX1, PITX2, BNC2, GATA2, ZNF114, FOXD4, DLX1, HAND1, BHLHA15, OSR2, DMRTA1, GLIS3, PAWR, ADAMTS19, LEF1, ZNF804B, MYF5, DMRTA2, NR2F1, TCF23, DLX3, EHF, ETV4, HOXB13, TOX3, VSX1, MYF6, HOXD3, HOXC10, HOXA13, HOXA2, ETS1, TP53, HNF4G, LBX1, OTX1, ZNF521, SETDB1, SNAI1, HOXB6, GRHL1, ZIC4, TFAP2C, MSX1, FOXC1, NPAS2, HAND2, ALX4, NFE2L3, HELT, NEUROG1, TFCP2L1, DMRT3, ZNF711, ZNF503, LARP6, TLX3, ID4, ZEB2, ESR1, DMRT2, SNAI3, TLX2, HOXC9, LHX3, ZFPM2, HEY1, ELK3, POU5F1, CDX4, PLXNA3, CREB3L3, PAX7, PGR, RBM20, PRDM7, NFE2L2, NRK, ZFP92, ZNF25, PRB3, TEAD2, DMBX1, NR2E3, ZNF750, PITX1, MSX2, VSX2, SNAI2, RARB, FOXD4L5, ZNF165, ISX, HOXA1, SUZ12, HNF1B, HOXB3, EN2, PLXNA2, OTX2, NEUROG2, TET1, TBX18, LHX1, PDX1, SOX21, BARX2, KLF5, SOX3, MST1R, SIX4, FOXJ1, PAX1, TFAP2E, NFATC4, PRDM5, PLAGL2, OVOL1, DLX6, TCF21, SOX2, PRRX1, GTF2I

Column: 13287_2025_4696_MOESM2_ESM.xls-Fig1_TFORA-DPG06_Constant_High
Genes (1129): MLLT3, IFT52, PCDHA11, PELI1, ZNF506, PAQR8, DNMT3A, KCNH4, ST8SIA2, SLC2A3, PDGFA, SACK1F, KLK6, EFNA5, MMP11, SLC26A6, MYL9, SACS, SPART, GPSM3, GJA1, CACNB3, RHBDL1, HSPG2, ZNF385A, IQGAP1, CNR1, ENOX1, HPSE, AGTPBP1, RIMKLB, FLNC, UNC119B, LHFPL2, VN1R1, SMARCA4, LHFPL6, CCDC60, NMB, UNG, LRRC10B, XYLT1, DOC2A, CTNND2, FLVCR1, TRAF5, RCC1, ARHGAP39, CACNA1G, CRISPLD1, DRC11, ZNF229, MARVELD1, MCOLN3, ZNF100, E2F5, WNT9A, P3H3, PLXNA1, ZNF154, SULT1C4, CYB561D1, BMPR1A, HCN1, LIF, LAMA1, LDOC1, PLCXD1, CENPO, OXTR, RSPH9, ATP1B3, DYNC1I1, ANO9, CYP2S1, TMPRSS13, FUT4, TMSB10, ASIC1, IMPDH2, METTL9, LRP4, DYNC2H1, DKK3, SMARCAD1, FAXC, ZNF761, TMEM125, PDIA2, SPRY1, RALGDS, GALNT12, PCP4, COL21A1, ARHGAP8, VAT1, DRP2, HEG1, FBLL1, KCNE5, RIMKLA, GSTT2, TENM4, CKMT2, EPB41L1, LMCD1, GLIS2, ACHE, FAR1, CDH11, SEMA3A, NFASC, CRIM1, SBK3, EFR3B, HAPLN3, DNAH10, RHBDL2, NKPD1, ATP13A2, ZNF667, MMD, BAX, PRSS35, PPFIA4, RAB42, SYCP2, HUNK, CHRM3, TGFB1I1, PLCD3, RUBCNL, DDX39B, XG, APLP1, GRIN2A, SLC22A2, HYDIN, MAP1S, ANXA1, NFE2L3, CASTOR2, CTSV, KLHL35, DCLK2, DLG3, ATP10A, APH1B, RBPJ, ZNF682, NEXN, ZNF14, CBLN1, PAPPA, NREP, SLC24A3, KCNMB4, B3GNT4, TMEM184B, PTPRU, CLDN6, PROSER1, GPRIN1, MACC1, PRODH, VIM, YEATS2, PCYT1B, GAS7, MARCKS, PDP1, GABBR2, RPS3, MOXD1, PLEKHB2, ORC6, NRGN, MEGF6, SF3B4, BBS7, MEST, G6PD, PRAG1, ARHGEF17, FGF17, EHD3, DDR1, SMIM3, NEDD1, ITGA6, GJB7, MARVELD3, TNNC1, SYNGAP1, KSR2, SPTAN1, RXRB, FAM43A, PLCB3, RNF144A, PGM2L1, SCN3B, CDR2L, ZNF610, HK2, PRTFDC1, PCDHA6, CLVS2, APBB1, KCNIP2, TUB, IGSF3, CAV1, HILPDA, TCEAL3, ASPHD1, SLC6A3, PRKCD, FLRT2, PDGFB, BEX2, CPVL, TYRO3, NAT14, HBEGF, ZNF708, IFNGR2, PCDHA2, KCNC4, SPARC, ALOX12B, FUS, ESRP1, UBA2, SLIT2, RAB38, COL4A1, VSTM5, PLAGL2, HSDL1, PELI2, NDN, SLC25A6, NYNRIN, C1QL2, ELOVL4, DCAF16, ZNF468, SDK1, KCTD10, CDC20B, PRKCI, SRGAP1, SLC6A6, ZNF165, BZW2, HDAC7, HTR1E, LGALSL, ANKS6, SLC2A14, DPY19L2, DGKZ, FBN2, FAM181B, ZNF681, GGN, CCNJL, PLAG1, ABHD17C, PHLDB1, WDR46, ZNF835, SLC35F4, RGS17, VLDLR, NTF4, VSIG10, MTCL1, COX19, ZFP28, ZNF676, C1QTNF5, BSPRY, SLC3A2, COL26A1, ZNF567, VWA2, SOX30, VCAN, COL4A2, PTPN13, STC1, NHS, MYH10, VCL, SBSPON, ZNF827, SCARF2, TENM3, PDE10A, ZFHX2, SCN7A, DCHS1, PPM1H, ERVMER34-1, PPP1CC, SERPINI1, PNMA1, NRN1, PLXDC1, SLC29A2, MST1R, HDAC9, NLRP7, PDGFD, ZNF845, SLC45A4, ZNF223, NLRP2, TINAGL1, FAM174B, CFAP57, STAC, MDFI, ADD3, SLC9D1, ITLN2, ZNF701, GIT1, RECK, RNF24, FGD5, COL6A2, FGD6, JADE2, SYNDIG1L, SERPINE2, ATG9B, UBE2N, KHDRBS1, HFE, LMTK3, ZNF880, OLFML3, KSR1, MAPK7, FBXO41, TPBG, ZSCAN1, NACC1, SRC, CD83, MPZL1, PRSS12, MAP1B, TNXB, JCAD, RING1, AACS, LYPD6, CCNI2, SPOCD1, MAP9, TPM1, E2F3, FBLN1, PEG3, KDF1, CAVIN1, MID1, AKIRIN1, NID2, UBE2Q2, MAP2K6, HIF3A, KLC3, PCDHA7, PTGIS, CNOT3, ZNF813, MATN1, SH3RF3, SGIP1, RALGPS1, LHX8, AIPL1, FBLIM1, ARL4A, LXN, RUNDC3A, EFHC2, BIK, GRIK4, RRAS2, RGS11, FMNL2, MAP1LC3B2, SPATC1L, ZNF320, EML1, GPSM1, RAB6B, IRGM, PAK6, C2CD4C, LDLRAD3, LYPD5, PLD5, SNURF, PAPSS1, FJX1, XPR1, ARHGEF18, QPCT, ARG2, PPP1R9A, COL4A5, PDZRN3, EDARADD, TMEM98, SLC25A36, CD9, STK39, TGFB1, SSBP2, KCNQ1, AGPAT4, RND2, B4GALT4, LDHB, PNMA8A, DEGS2, ACTN2, PKIB, CSMD1, NEXMIF, PNMA3, ROR2, FHL2, HID1, GAS2L2, PFN2, SNCA, PEX5L, MTA3, BCL10, BRSK2, SWAP70, MYADM, BCAS4, ENTPD3, SP6, SPRED1, CFAP65, MCTP1, ATP8A1, PLEKHB1, PNMT, POMC, KIAA1549, MYEF2, CAPG, PIM1, CDKN1C, GDF11, DMKN, F11R, SLC4A8, TYMS, LPAR2, ZNF28, PLCG1, CALY, CLIP2, CEP68, CMTM4, MBOAT7, PODNL1, INPP5J, KCTD16, RPP25, MINAR1, DUSP8, EPB41L2, CHP2, SASS6, STOX1, MICAL1, MOB3B, CDK5R2, ATP1A2, IGF1R, ZNF431, LBH, ADRA2B, DUSP4, KCNK12, CACNA1E, CDH24, RELL2, OSBPL10, RPL9, ZNF134, CDHR1, CNN2, PRICKLE1, ANKRD33, ADAP1, ITM2A, GAB2, CREB3L1, SGCB, KLHL7, CCT2, ARHGEF35, TYRP1, TES, INPP5D, ZNF677, GALNT16, MFGE8, SH3PXD2B, GNGT1, SPIB, ZNF365, BEX1, KIF5C, MICA, STX1A, SPAG17, SCNN1A, FRAS1, EPHA4, FAM222B, NBEA, TRO, TTYH2, FLNA, CCDC34, ZNF233, PBX2, SPATA17, BATF3, SPON1, CARMIL1, TSPYL5, WIPF3, HIC2, AP3B2, ZNF43, UCP1, ARHGAP19, SLC29A4, TRPM6, MAPK12, PHF19, TACC2, MAML2, RNF135, HSPA4, PLA2G4A, PXN, CELSR3, B4GALT6, ZNF530, LZTS2, FMO2, SMTN, PMEPA1, COL7A1, WTIP, PDGFRL, GRIP1, CGB7, TRIP10, DBNDD1, RHOV, GPR143, SPHK1, GALNT3, TMED3, KCNG3, PRRC2A, SCN2B, MAPK13, SERF1B, NPDC1, PEG10, ZNF138, RAVER1, RASGEF1A, HAP1, NUP188, PLXNA4, DNAAF4, P3H4, MAPRE1, WSCD2, CCDC88C, ABR, POLD1, NAT16, ATF6B, ZNF714, DXO, TIMP2, ADAMTS1, ZNF607, NBEAL2, PPP1R10, SLC22A17, RASSF10, ARHGEF5, ATL1, CLSTN1, SYTL2, STXBP6, JPT1, SORCS3, POLR2A, CMTM7, SNRPB, RBFOX1, EDNRB, ASB12, ITIH5, SEMA4D, ATP2C2, SYT16, TNFAIP8, PRAME, PRSS16, EDN1, ZNF660, USP11, GPX8, ARHGEF2, NOL4L, MATN3, PYGB, LRRTM4, HACD1, TUBB2A, SCN4B, UCN2, IGF2BP3, EDNRA, CMTM3, STK26, PPT1, MAP1A, TUBA1B, DSE, FAR2, ADAM22, MGAT3, IGF2BP2, MYO3A, CREB5, A4GALT, TRIM17, RAB3A, B3GALNT1, GRPEL2, ZC3HAV1L, CDC42EP3, COL5A1, ADAMTS15, EDA2R, NEDD4L, PFDN6, ST8SIA6, CNFN, KLF8, USP46, DYRK2, NCK2, BASP1, SLC2A1, GPRC5B, PDE4C, ADAMTS3, RHBDF1, ZNF528, RPS6KA1, SNAI3, MYLIP, ANKRD27, TAGLN, NPEPPS, ARHGDIG, PALM, TTLL4, ITPR3, LDB1, MYL6B, XKR6, TRHDE, TLE4, CDK18, SMOX, ATP6V0A4, IQSEC2, EPHA6, ALDOA, ZNF280B, TLL1, SUPT3H, EHD4, SMARCA5, GPRIN2, TC2N, RIMS1, PRPH, KITLG, ENO2, SLC4A7, TNFRSF10C, AP1S3, TRIM62, KCNK6, DACT2, TUSC3, SFN, HS3ST4, PAK1, PKM, P3H2, SLCO5A1, TGIF2, RAB31, ARMCX1, ZC2HC1A, NPHS1, TMEM132D, LRCH2, FOXD1, LLGL1, PTK7, PIP5K1B, TNFRSF11A, ZNF71, OSBPL3, CPAP, CCDC8, NMUR1, KDM5B, PFKFB2, ABCC10, FAM217B, ZNF430, ADORA2A, HLA-DPB1, NFE2, TAX1BP3, BLACAT1, HS3ST1, CTTNBP2NL, KCNT1, CDCA3, TSPAN7, CD8B, EXTL3, CASKIN1, TNFRSF25, TRIM6, CERS5, TMEM132A, ATP8B2, GSTP1, CDC42BPG, ZNF611, TSPAN2, IL12A, ZMYND8, RAB3B, HRH2, EPPK1, CHGB, KCNH6, MSI1, RCN2, ARID3A, DUSP26, CCNJ, AFF2, ZNF93, C1QTNF4, IL17D, SNPH, IKBIP, SP8, ZNF85, SPAG5, SLC1A3, PRUNE2, SOWAHD, NRSN2, ARF3, SLITRK2, PRELID3A, PITPNM1, SLC7A8, AP1M2, PFKP, EVA1B, GDPD2, CLIC1, KIT, GMNN, ANKS1B, NPIPB5, SKA1, BEGAIN, ACLY, COL12A1, ROBO1, LGR6, EGLN3, PPP2R3A, FKBP10, ZNF426, RAVER2, SMTNL2, RAD54L, COL22A1, ZNF552, KCNG1, UQCRH, TUBA1C, WDR17, DGKA, TMEM185A, RABL6, NPR1, ZNF195, SGSM1, RUSC1, ZNF581, ZNF737, PFKM, SCRN1, YWHAH, CEP126, VGLL3, CPXM1, CFC1, TOR4A, UPK2, TIAM2, PCDH17, ZNF287, SLC9A1, ALPK3, SMS, SYNGR1, CYTH3, TRDN, PNMA5, TFCP2L1, AP1G2, PROCR, SORCS1, TNS4, MFSD6, XPO5, PTP4A3, SERPINH1, TPM4, MMP14, SPINK13, ZNF626, TMEM145, DGKI, CDH3, LRP12, GPR161, SCD5, DLK1, EZR, KIF7, FSTL1, MDGA2, MB21D2, BEX4, TTYH3, KHDRBS2, KCNV1, POPDC1, METRNL, FZD3, NAV1, CCDC141, BMP4, KCNF1, CARD11, PKDCC, SPECC1, ZNF483, CERCAM, NPTN, TSPAN18, CDH4, GPD2, PRR12, GALNT13, HCN2, SLC5A5, EFEMP1, ZNF578, SFRP5, ESPL1, SPRY4, ITM2C, SFMBT2, CORO1C, NXPE3, TBC1D26, LUZP1, RBMS2, ZNF83, EPS8L1, SAMD14, PXDN, TMEM132C, PAPLN, FLNB, SHROOM4, BTG3, DZIP3, STUM, BMPR1B, RHPN1, POLR3D, RNFT2, RPS6KA6, TCTN2, MYO9A, PLIN3, SLC4A3, ADAM23, PTPRA, DISC1, PNCK, STRA6, ARRB1, NR6A1, ADCY5, CAVIN3, CBX5, NOS2, LRAT, BEND6, IGSF11, ZNF711, TRPC6, AMD1, RAB11FIP4, RIT1, ZNF669, NUFIP1, ZNF415, FAM90A1, EVC2, STMN2, PPP4R4, IGF2BP1, BRSK1, AGRN, CNTNAP1, MUC12, ALDH18A1, ZNF571, PPP1R14A, PAFAH1B3, NBL1, ZNF678, RALYL, CKS1B, UBASH3B, SYP, BICDL2, PLEKHG2, SERF1A, SEMA3D, GEM, ANK3, SYCP2L, KLK2, ABCF1, PIGS, CDCA2, CST1, ARHGEF3, IMPDH1, USP54, NUP205, GRK3, JAG2, CACNG4, ZNF525, LAPTM4B, PCLO, PCDHA10, DLGAP3, PCDHA4, ARL10, FCHSD1, SPRED3, RBM12, COL13A1, ANOS1, TUFT1, ZNF124, AP2A2, TBKBP1, SH2D3A, FABP3, TNFRSF21, CNKSR1, SMARCD1, LOXL1, LRFN1, VWCE, TUBB3, ABCC4, ADAMTS14, RASL12, ZNF600, ADORA2B, TRPC1, IGDCC4, PDLIM3, IQGAP3, PCGF2, INPP5F, PDLIM7, B4GALNT3, PLEKHG5, FHDC1, EMB, DNAJC18, PADI2, LIFR, BMF, ARID3B, PLAU, CACHD1, TNFRSF12A, ZNF670, SOX4, GCNT4, PROM1, RBP1, SNAI1, DPP10, ZNF614, NANOS1, TMC6, SLC2A6, GJA3, CA4, PLPP7, SLC6A8, IQUB, CALCR, RCAN3, PROB1, MLLT11, OBSCN, HNRNPA0, RENBP, PODXL2, CLCN2, FBXL19, GALNT7, APOBEC3C, FGF11, BOD1, PCDHA12, FAM131C, SCUBE2, RAB34, CSNK1E, PTH1R, DLG5, KIRREL1, SPIN4, ESYT3, COLEC12, CHST3, BAK1, VIPR2, FAM227A, RBM11, CXCL5, DZIP1L, VANGL1, SYT13, NEO1, TUBB6, DCP2, CIB2, GYS1, SORT1, ARHGEF16, SSTR5, FMN2, SMPDL3B, FSTL4, ZNF816, ARHGAP44, PKP3, AGPAT1, TDG, DSG2, BNIP3L, PELP1, TMEM221, COL4A6, SLC10A3, SRI, COL6A1, ZNF256, MORN4, TNNT2, SCAMP5, CLSTN2

Column: 13287_2025_4696_MOESM2_ESM.xls-Fig1_TFORA-Unnamed_79
Genes (463): TCF12, NFATC4, ZNF665, TEAD2, SOX3, ZNF454, TCF15, ZFX, PLXND1, TAL1, PBX1, MYT1L, TCF4, ZNF219, FGD1, HNF4A, ETV2, TOX3, HOXA10, ZNF572, ARNT2, ZNF835, HES1, SNAI2, SOX7, ZNF544, SOX6, FBXO41, ZNF385B, PRRX1, ZMAT4, ZNF667, ZSCAN10, ZNF365, ZNF761, ZNF221, ZNF385D, INF2, TFAP2C, EOMES, DZIP1L, GLIS2, RARG, SOHLH1, FEZF1, SOX12, GATA6, HOXB2, ZNF717, INSM1, ZNF583, FAM171B, ZIK1, ZNF501, DPF1, DACH1, PRDM14, ZNF703, ZNF662, FLI1, ZNF76, PCSK6, SOX9, EPAS1, NFATC2, SP8, RCOR2, TRIM32, ZSCAN18, EGR3, KIAA1549, HOXB5, TP63, ZFP37, ZFR2, RAPGEF4, RARB, SLC4A10, NR2C2, SIX4, PRRX2, ZNF461, ZFP57, MINK1, POU5F1, ZNF613, ZNF608, SP7, ZNF385C, TEF, ZNF395, TEAD3, GRM6, ESRRG, FOXF2, HES3, SUZ12, ZNF765, ZNF257, TCF21, ZNF615, ZMAT3, NRK, SALL1, ETV4, DACH2, ETV1, TBX20, ZNF433, MEIS3, SOX15, DNMT1, NFIB, RORB, ZNF606, ZNF135, ZNF675, PGR, ZNF114, ZNF462, ZNF358, ZNF284, PLXNB1, IRX3, NR6A1, ZNF423, NPAS3, GLIS3, ZNF470, HOXB6, GLIS1, PLXNB2, SMARCA1, MEIS1, TBX15, TUB, ZNF568, FOSL2, FOXP2, OSR2, TGIF1, ZSCAN1, ZNF648, RUNX2, TBX3, GRHL2, ZNF177, GLI2, MLLT3, ZNF527, ZIC2, ZNF439, ZNF429, MEF2C, NR2F2, KLF9, PPP1R13L, ZNF772, ZNF550, ZNF570, FOXO1, ZNF676, ZNF71, ZNF354C, ZNF254, MEOX1, ZNF468, SORBS2, ZBTB46, ZNF391, AHR, ZNF345, ZFPM2, MAF, ZNF100, ZNF300, RGS11, HIC2, SOHLH2, ID3, THRA, ZNF28, ID1, TSHZ2, HIC1, EBF1, PRR12, EBF4, FOXQ1, PLAGL1, ZNF610, ZNF829, ZNF506, ZNF716, FOXP3, RUNX1, PBX2, HAND1, SATB2, ZKSCAN2, ETV5, MEF2D, PLXNA4, RAPGEF3, FBN1, HMGA2, ZNF626, PLXNA1, ZIC1, FMNL2, FOXL1, TWIST1, ZNF496, OVOL1, ZNF521, ZFP82, SMAD9, ZEB1, OVOL2, FOXA2, ZNF25, TF, MET, HDX, MYC, TBX5, ZFP90, POU3F3, CAMTA1, RGS7, DSP, SOX2, ZNF620, ZNF529, ZNF304, TBX18, HAND2, PBX3, TOX, SP6, ZNF704, POU6F2, ZNF540, ZNF701, PKHD1, NFYB, ZNF253, BMP2, EZH2, PITX2, NKX6-2, SCRT1, ZNF362, ZNF287, MTF2, FOXC2, ADAMTS19, KLF5, MST1R, IRF6, ZSCAN23, FOSL1, OSR1, SETBP1, SALL2, PRDM8, TRIM3, HIF1A, JDP2, SETDB1, ZNF792, ZNF790, ZNF578, SALL4, ZNF555, ZNF43, ZNF117, EMX2, STAT3, TCFL5, ZNF229, ARID3A, IRX2, NFIX, SMAD7, ZNF418, SHOX2, ZNF616, ZNF836, ATF6, PAWR, ZNF711, ZNF417, ZNF560, EGR1, JAZF1, SOX1, CREB3L2, PLXNA2, AFF3, ERG, FOXJ1, ZNF98, DLX1, ZNF283, SOX17, ZNF502, ZNF141, ZFP28, ADAMTS17, ZNF30, TERF2IP, RGS6, HSF1, DPF3, ZNF85, ZNF607, MYRF, ZNF334, ZNF99, RBM20, CARHSP1, PAX7, ZFHX2, CSDC2, FOXS1, PLEK2, NFIA, ZNF280B, TEAD4, ZNF681, ID4, ZNF20, ZNF532, HOXB9, CREB3L1, PRDM16, KMT2A, ZNF222, ZNF682, MYT1, NFKB1, PLAG1, ZNF536, SSH3, ZNF804A, TRPS1, SOX5, ZNF660, HEYL, MSX1, SOX8, ESR1, ZNF804B, USF1, ZNF69, ZNF625, REST, ZNF440, ZNF471, FOXO3, TBR1, IRX1, FOXC1, HEY2, TCF7L1, ZNF415, RELL2, SOX10, ZNF512B, GLI1, TEAD1, LHX9, ZNF44, BCL6B, ETS1, MKX, DZIP1, ZNF382, ZNF404, IKZF1, ZNF483, DMRTA1, ELK3, ZNF845, SALL3, ZNF528, SMAD6, ZNF154, ZNF329, PLXNB3, ZNF649, ZNF347, ZNF136, ZIM2, MEIS2, ZNF618, ZNF599, ZNF793, HEY1, SP5, HOXC6, ISL1, TSHZ3, ZNF208, FOXF1, RGS9, GTF2I, PRDM5, ZNF569, ZNF709, SLC39A10, NPAS2, MEOX2, ZNF718, ZNF582, SOX11, PKNOX2, ATF3, ZFP30, NEUROG1, NR2F1, SOX13, DLX2, EBF3, ZNF488, RAPGEF5, ZNF841, TBX2, KLF6, TET1, ZNF474, BARHL1, LARP6, ZIC4, ZNF503, ZNF677, POU6F1, MITF, ZNF256, GLI3, ZNF132, PLXNA3, ZNF577, TOX2, LIN28B, ZNF155, ZNF571, SOX4, HIF3A, ZNF320, ZNF808, ZC3H7B, ZFHX4, LGR4, BNC2, ZNF605, GBX2, ZBTB47, ZEB2, KLF7, SNAI1, ZNF493

Column: 13287_2025_4696_MOESM2_ESM.xls-Fig1_TFORA-DPG07_Insufficient_Downregulation
Genes (321): RASL11B, SNCAIP, TMEM178B, NTNG1, AFAP1L2, CCND2, NEFH, CDH4, COL1A1, CKMT1A, PLCB4, MAGEL2, CEMIP, EPHA8, BICD1, STMN3, ISYNA1, BCAN, ALDH1A3, SLITRK4, CALB1, GPR78, PARPBP, SLC1A5, SYT2, ZNF738, MPP2, EFS, RPS18, DNER, KCNQ2, N4BP3, SLC9A5, GAL, NNAT, CLMP, OVOL2, NES, NEFL, SEMA6A, PABPC4L, ADGRA2, SINHCAF, DPPA4, LRFN4, ADCY8, FHOD1, TNNT1, CRB2, CBARP, PLPPR3, CELF4, RCOR2, ART5, ZFP57, MED12L, HS3ST2, DCLK1, PCDHA3, TCEAL5, WIF1, SERPINB9, DDIT4L, MTHFD2, ETV4, LAYN, CPNE9, SLC38A5, PCDHB3, CD24, PRIMA1, NKX1-2, SOX8, CACNA1B, NEFM, CPZ, UNC13A, GALNT14, CKMT1B, COL1A2, LIN28A, TUBB4A, DPF1, HTR3A, TSPEAR, NKAIN1, DACT1, MARCKSL1, DBN1, CLCNKB, ZNF391, RIMS3, ZNF462, GABRQ, PTPRZ1, SLC4A11, TRAM1L1, ANKRD33B, JPH3, SACK1E, THBS4, ARSI, DEPDC1B, STC2, RARG, DDX39B, TTLL6, GULP1, VWDE, CACNA2D3, MXRA8, RIMS4, CTBP2, NLGN3, TMSB15B, SRPX, DPYSL3, ADGRL3, MFAP2, FABP5, PRRG3, NELL2, PDZD2, DPPA2, FXYD5, SLC7A11, FERMT1, CHST8, MARK1, ARMCX2, CILP2, ZNF114, ZBTB46, KIRREL2, CHST10, COL11A1, LGI2, PODXL, ZNF532, PLCH1, EFNB3, SPATC1L, FZD7, ZNF208, TSPAN11, RBM46, PWP2, GABRA3, PCDHB2, LPCAT1, TRIM71, ADAMTS7, CCNE1, NT5DC2, UCHL1, PDLIM4, SOX2, TNFSF9, INA, TMEM108, RTKN2, NDRG4, SRRM3, SYNGR3, SPOCK1, LHX6, LAMA2, GPC4, HTR1D, FOXH1, SRRM4, TUBA1A, NMNAT2, FGFR1, OTX2, ACAN, PMAIP1, TRPA1, CASQ1, REEP2, DOCK3, AIF1L, SOHLH2, THSD7B, FA2H, ZFP42, LINGO1, PTPN5, TMEM121B, ZNF730, KCNQ3, SALL2, GLI3, FAM171B, HK1, BOC, RPRM, DLGAP1, LOXL2, CRABP2, NOTCH3, SYN2, ZNF486, HCN4, ADGRL1, SLC27A6, KIF1A, GNG4, CADM3, PTPN14, TRIML2, CPNE4, B3GNT7, EDIL3, TENT5B, L1CAM, DNMT3B, MLF1, ADRA2C, SYT1, SLC39A10, COL25A1, HS6ST3, DCHS2, APBA2, BRINP1, SCN5A, SH2D5, ZNF695, GRHL2, CPAMD8, PADI3, DBNDD2, SV2A, POPDC3, IGLON5, TP53I11, VANGL2, KIF5A, KREMEN2, TIMP4, TEAD4, BNC2, MYO10, NACAD, ZNF257, ZNF90, CRMP1, LRRK1, ALPP, ZIC5, MEIS3, EPHX3, GRPR, RPL10L, FSCN1, CERS1, MDK, ROR1, ADGRB2, TNC, CTXN1, RAP1GAP2, MYBL2, LSAMP, ZNF98, SLC7A10, KLHDC8A, PRRT2, ASPNAT, FRMD5, GFRA3, TMEM200C, HMGA1, GPR63, KIF3C, WNK2, DSC3, SLC35E4, SLC35F2, GLP1R, B4GALNT4, DGKK, TFPI2, LIN28B, GFPT2, FGF2, FOSL1, KCNS1, CACNA2D1, CACNA1I, GCNT2, ZNF728, CAMKV, LSMEM2, MMP16, AFAP1, EEF1A2, NKAIN4, GRIN2D, GAREM2, FGF19, AKAP12, ZNF676, HEYL, SPTSSB, ADAMTS16, GNB3, SPEG, GPR156, DISP3, GRIP2, ECEL1, GABBR1, CHRDL1, CADM2, LRRC4B, ZIK1, ERC2, ARNT2, NFATC4

Column: 13287_2025_4696_MOESM2_ESM.xls-Fig1_TFORA-Unnamed_92
Genes (389): MESP1, HES5, NEUROD2, LHX1, EBF4, FOXN4, HOXC13, ZNF667, BNC1, ZNF536, SOX7, OLIG3, ZNF718, ZNF649, TERF2IP, TCF12, MTA3, RHOXF1, TBR1, BCL11B, POU5F1, ZNF99, HAND1, ZNF662, NHLH1, DMRTB1, ZNF157, CTCFL, TGIF1, GLI1, EMX1, SALL1, ZNF717, ZNF471, ZNF311, ZSCAN18, NFIX, LHX3, CBX2, FAM171B, SMARCA1, PLXNA2, DLX1, DLX2, SIX4, CEBPZ, ZNF280A, SHOX2, GATA2, MYT1, SOX6, TPRX1, HMGA1, MYCN, GRM6, LHX8, LIN28A, NEUROD6, SOX17, DMBX1, POU4F3, ONECUT3, POU2F3, LARP6, NHLH2, ZIC4, REST, ZNF454, TAL1, ETV1, RFX6, HES3, FOXD3, ZNF804B, ZNF48, SALL2, KIAA1549, MKX, HESX1, SCRT1, ZNF215, ZNF362, ALX1, ZNF483, POU3F1, NEUROG1, TFAP2C, GLIS1, ST18, ZSCAN1, ISL1, FOXE1, TSHZ3, NPAS1, DACH1, MYT1L, ZNF804A, ZNF385D, ZBTB12, DMRT2, PLXNB3, TOX3, ZNF423, NFATC4, PHOX2B, OLIG1, VENTX, TCF7L1, ZFHX4, CDX4, FBXO41, SALL3, OTX2, DLX6, ZNF821, ZNF572, HEY1, ZNF589, RFX4, SOHLH2, ZFR2, RORB, NFKB1, TEAD3, FOXC2, IRX1, NFE2L3, HAND2, POU6F2, SOX15, BNC2, DPF1, ZNF100, ZNF532, HOXB8, ZFP42, ZIC1, ZNF134, ZNF578, SUZ12, TRIM3, POU4F1, CARHSP1, BARHL2, DBX1, LHX5, GATA6, ZFPM2, INSM2, EGR4, ZNF660, ZNF415, PHOX2A, DZIP1L, SALL4, SOX10, TF, ZIM2, IRX2, ETV2, RGS6, PRRX2, ZNF496, ZNF229, DEAF1, ZNF25, ZNF738, ZNF114, THRA, ZNF219, PLXNA4, ZIC5, ZNF385B, TUB, PRRX1, TCFL5, GLIS2, OLIG2, HOXD1, ZNF281, FBN1, TP53, FOXJ1, POU2F1, NR6A1, ZNF704, TCF15, BARHL1, ZMAT4, LHX9, LHX4, RAPGEF4, ZNF827, KDM2B, ZNF257, SOX5, SP8, CHD7, NR2E1, PBX3, TERF1, ZNF462, RGS11, ZNF280B, ARNT2, AHDC1, OTP, ZNF521, ZNF135, GATA5, ZIC2, HMGB3, EN1, TRIM23, ZNF90, ZIK1, ZBTB46, DMRTA1, DBX2, SOX1, GLI2, ZNF98, ETV4, ADNP2, SOX11, SLC39A10, ZKSCAN2, HEYL, DACH2, GLI3, EZH2, ZNF681, NEUROD1, FEZF2, FGD1, NPAS4, ATF6, HMGA2, POU3F2, ADAMTS17, ZNF365, MSX1, FOXA2, FMNL2, NKX6-2, EN2, ASCL1, ZFP92, ZNF385C, ARX, LHX2, TCF24, ETV5, FOXF2, PKHD1, ZNF770, TWIST1, FOXP2, DLX5, ZNF676, HEY2, TOX2, ZNF711, ZNF354C, ZNF835, ZSCAN10, MEOX2, ZC3H13, TBX18, LIN28B, UNCX, SOX21, PLXNA3, SOX3, RFX3, PCGF6, DZIP1, NANOG, SMARCA5, TCF7L2, PKNOX2, THRB, TFAP2B, ZSCAN5B, CSDC2, SETBP1, ZNF85, EMX2, IRX4, SCRT2, GRHL3, FOXR2, IRX6, PBX1, RELL2, INSM1, NR2F1, DUXA, CRX, POU3F4, SOX12, FOXH1, NR1D1, CUX2, ZFP57, ZFP37, TEF, NFYB, MEIS3, GBX2, ZNF391, CAMTA1, FOSL1, TLX3, SOX13, PAX7, TSC22D1, ZNF74, PRDM5, NEUROD4, FOXI2, RAPGEF5, ZNF488, FOXG1, ONECUT2, ZNF677, POU4F2, ZNF358, LARP7, SOHLH1, PATZ1, TEAD4, ZNF71, PAWR, SOX8, SIX5, ZNF93, PROX2, FEZF1, ZNF626, NEUROG2, RBPJ, TBX2, SNAI1, NRK, FEV, FLI1, HOXC10, RCOR2, NR0B1, ID4, ZNF300, MSX2, ZNF418, OTX1, ZFHX2, ZNF608, ADAMTS19, ZNF398, FOXL2, PLXNB1, ZIM3, ESRRB, EBF3, ZNF620, WNT8B, RGS7, ZNF560, HIF3A, SOX2, DRGX, MAEL, POU6F1, ZNF618, ZIC3, ZNF208, PAX6, TEAD2, ZNF334, SIX3, ATOH7, NPAS3, PRDM14, LMX1A, SLC4A10, POU3F3, MBD3, MKRN3, EOMES
